Source: Rummagene, which extracts columns of genes from supplementary tables. Genes are given as human symbols even where the study used another organism, and not in the table's order.

Genes (22): LRRK2, RUNX2, ETS1, MEIS1, SOX6, ELF1, FGFR2, LYST, FOXO1, MYC, ABCA13, GATA1, PRKCB, APP, GABPA, MSI2, FPR1, FPR2, ANGPT1, HOXA9, MAFK, SYNE1
Column: 41467_2022_34626_MOESM7_ESM.xlsx-Figure_6F-Genes

Paper: PMC9652325
